Paper: PMC3076225
Source: Rummagene, which extracts columns of genes from supplementary tables. Genes are given as human symbols even where the study used another organism, and not in the table's order.

Column: 1755-8794-4-25.nxml--Genes_Involved
Caption: Of the **2**  Summary of X chromosome CNVs identified on the three main AGH platforms selected for genotype-phenotype analysisIDS5 RefSeq genesTBL1X57 RefSeq genesTTC3LHDHD1AFGF16MAGEE2MEGB2E15 RefSeq genes including DLG33 RefSeq genes including SLC16A2PCDH19STS
Genes (7): STS FGF16 TBL1X PUDP IDS PCDH19 MAGEE2
